Paper: PMC8336101 (part 1 of 3)
Gene lists read by software from the paper's tables and supplementary files (Rummagene). Names were converted to human gene symbols, whatever the organism studied; row order is not kept.

Column: 13045_2021_1131_MOESM4_ESM.xlsx-Genes_in_switched_TADs-ID
Caption: were enriched in the platelet-derived growth factor receptor signaling pathway (Fig. 3b, Additional file **4**)  Additional file 4. Contact domains identified by in situ Hi-C. (A) Contact domains in three cell lines. (B) Histone mark-enriched contact domains and FPKM of genes located in these contact domains. (C) Common and specific contact domains in Capan-1 versus PANC-1. (D) Common and specific contact domains in PANC-1 and HPNE. (E) Genes located in contact domains switched from inactive type to active type. (F) GO enrichment analysis of genes in (E)
Genes (497): SELPLG, TBC1D20, SGPL1, COQ3, SLC25A18, SF3B2, AMZ1, ACSL5, CDCP1, BCDIN3D, TNFRSF8, LYPD5, CGN, TMEM74B, NUMB, AQP6, ATL3, TWF2, ARHGAP22, RIGI, PPIP5K2, DRC1, TTLL3, FADD, EDC4, MEAK7, DERL2, POC1B, MCTP1, PPFIBP1, OGDH, APOBEC3D, SART3, TSPAN15, HNRNPA1, EEPD1, CIAPIN1, PLAUR, APOBEC3H, ELAVL3, SNX29, ANAPC16, CYB5B, SHANK2, LATS2, SYCP2, PRR7, GLB1L3, ARRDC2, PP2D1, UBR3, ZDHHC6, EIF2AK1, HNRNPDL, LAMA5, GJB3, WNK2, OTOF, DCAF8, AFAP1, ARHGEF26, TGFA, CAB39, VAT1, USP42, ZNF367, ACSF2, EPOR, LAPTM5, SMG9, SPTBN5, PAM, SWSAP1, SAP18, COX19, ABLIM2, SEC63, NKTR, EPHX3, QKI, GNG7, ME3, TMCO4, FBXW8, SLC40A1, ISCU, ARHGEF10L, ATG16L1, PSKH1, TTC4, CMTM7, SUN2, CORO2A, IQGAP3, CRIM1, APOBEC3F, RNF186, CTDSPL, PLA2G4B, DNAL4, TACR2, IWS1, COX11, SLC7A7, ADRM1, ZNF142, ATP6V1E1, FCHO1, SLC35D2, KDM1A, HOXB8, BCAM, MRPS18A, ANKS1A, COLGALT2, CEACAM19, CRELD1, GNA12, WDR82, B3GNT3, ULK1, PER3, DCAF10, MIS12, ARPC4-TTLL3, GCNT3, STEAP1, TMEM205, GPR84, TMBIM6, DDX47, KLHL36, CBX5, MBOAT4, TRAF3, BRCA1, KCNN4, JAK3, DDIT4, RSPH9, PRICKLE1, NUDCD2, TSPAN16, AMD1, IL17RE, ME1, MINK1, SH3BP5, ARRDC3, SMIM35, LARP1B, DST, GPATCH8, EIF2B3, SHROOM3, ZDHHC8, TZMP1, RGS14, TRRAP, SRC, PARS2, NCKAP5L, TRIT1, ACAD8, CFAP69, CSNK1A1, ITGA2B, ARK2N, MYO10, CNOT6, NWD2, SPTBN1, GATAD2A, SNRNP70, ADAM19, SKAP1, PRSS23, PILRA, NANS, JMJD7, AIMP2, PEA15, TNK1, IFI35, VPS51, MAPKBP1, MATN1, ENTPD5, HOXB5, ZNF653, EXOSC3, SNX15, SLC17A5, DOCK6, ZNRF2, USP10, ASIC1, FEZF1, TNFRSF9, MEIS1, SELENOI, PLPPR2, CDH3, PPM1M, MANBAL, SPRED2, CALML5, GLB1L2, ADAP1, SLC2A13, SMYD2, CECR2, PRKCSH, HOXB3, IER3, MTUS1, TRIB3, SPNS3, SLC39A11, TRIO, KCNK17, MMP17, PSMB6, ADD2, GADD45A, STEAP2, CCDC159, LEPROTL1, BAP1, DOK3, DNAI3, PLAAT3, GNG12, RNF111, INSL3, MET, SLX4IP, HNRNPD, COQ9, QTRT1, SLC34A1, POGZ, EHD4, MROH7, EME1, ERFE, DBN1, SLC6A6, TSNAXIP1, ANGPTL5, KCTD11, MIEF1, NET1, TESC, TNFAIP3, SLC29A3, NLGN2, TBC1D15, PROC, CCNG1, PNISR, TRIM14, CBX7, HOXB6, TAB1, TEX46, RAB5A, NFE2, FLOT1, METTL5, ABHD6, CASQ1, CDK6, DYNLL2, METTL6, PTCH2, RND2, MMP14, IL12RB1, GJA4, NPTXR, CD9, SPNS2, SEMA3C, FOS, FGF1, LIN7B, BASP1, RAB21, NRN1L, DNM2, LAMA2, TOPORS, IRGC, HOXB4, GLYCTK, CDH1, GET4, PLD2, HOXB7, PGCKA1, RACGAP1, CIDEC, COTL1, PLCD4, THAP11, FAXC, WWC2, THADA, TSPAN14, TTC22, PDGFRL, APOBEC3G, RBCK1, NRSN2, PXYLP1, CBLC, BBOF1, RASSF3, TNFRSF1B, CRISPLD2, NFAT5, TOM1L1, PRKAG2, CEP126, MEF2D, NDUFB6, PUS1, GTF2A2, GRK6, SARAF, ARL2, ACYP2, BCL3, ANKRD61, ZFPL1, SEC22C, JMJD7-PLA2G4B, TBC1D2, ALDH1A3, ARRB1, CYFIP2, MED13L, COPZ1, PDLIM7, CTTN, ABLIM1, ZMIZ2, CCDC200, HECTD3, ZCWPW1, TMED10, MXD3, YTHDC1, ACAT2, NAMPT, JAGN1, IRF2BP2, NBR1, VEGFA, HRC, LGMN, PLAAT5, TRPM4, PPFIA1, SAC3D1, RAPGEF4, DUSP6, PCBD1, C20orf202, DOK4, PLOD2, CCDC188, NAALADL1, ACO1, POLR2C, HOXB2, SMIM12, DNAJB12, WNT7B, C1orf52, CNOT9, RGL3, WDR75, PTPRE, PRC1, TLR9, WTAP, KIF11, SYNGR1, RAB3D, DNAH1, GPRC5A, ARHGEF37, GADD45B, GALNT7, MYCL, SPATS2L, SUN1, UBE2E3, COQ6, HOXB1, ZBTB47, PSMF1, CDCA5, FEZ2, BCL2L13, ILKAP, RREB1, KCNK5, HIGD1A, SH3BGRL2, GPRC5C, C17orf114, GIN1, SPRED1, MGAT3, DNASE1L3, CEACAM16, FBXL22, NOTCH3, NPIPB2, CENPT, TMEM119, NECTIN1, SBF2, PLAAT4, PILRB, UNC45A, UTS2, PPFIA3, APOLD1, TNFSF10, GRAMD1C, ANXA6, EPB41L1, NLRP1, MICA, RPUSD3, MAP3K20, RELL1, CCDC102A, TBC1D30, PRXL2A, DGCR6L, ARID5B, CATSPERH, GTF3C6, PLAAT2, CCDC13, HHATL, LGALS12, NUTF2, CLRN3, C19orf73, EEF1A1, USP3, TMED1, F12, TMEM106A, VPS33B, HAUS1, OXA1L, ODAD3, HMMR, TNIP1, MRPL52, BRD4, SYDE2, RCCD1, CHAD, IL10RA, DCTN6, ZFP36L2, MPZL1, LRRC59, SPEM1, MAPK14, APOBEC3C, FAM161B, CADPS2, NHSL1, CIMAP2, ZNF410, FNDC9, RTN4R, CDK19, SLC25A51, NIPAL4, LRRK1, SUCNR1, MAP3K2, LMAN2, TMEM256, PACS1, TCP1, IL17RC

Column: 13045_2021_1131_MOESM4_ESM.xlsx-Genes_in_switched_TADs-Genes
Genes (494): MTUS1, WWC2, DRC1, CNOT6, GPRC5C, BAP1, NIPAL4, DDIT4, INSL3, CMTM7, RPUSD3, CEACAM16, CDK6, CENPT, NUMB, TMED1, UBE2E3, CDCA5, SPEM1, RTN4R, ADD2, CRIM1, CADPS2, IER3, TAB1, CD9, KCTD11, RAB3D, ADAP1, DNAI3, PPFIA1, EEF1A1, ZNF410, MICA, COQ3, TRIM14, HIGD1A, GJB3, KIF11, CALML5, MYCL, ACO1, NECTIN1, RBCK1, ANXA6, TOPORS, TGFA, GJA4, NRN1L, MEIS1, APOBEC3D, ARRDC3, ZBTB47, F12, GIN1, ALDH1A3, MIEF1, NET1, ARL2, NUDCD2, ACSF2, IL17RE, YTHDC1, KDM1A, PPFIBP1, TMBIM6, OGDH, ELAVL3, UBR3, PTPRE, DNAL4, CEP126, EME1, SLC25A18, PSKH1, FBXW8, MMP14, ERFE, ARHGEF37, TMEM119, LYPD5, SEC22C, FCHO1, SPNS2, COPZ1, CORO2A, ACSL5, ABLIM2, DNAH1, TMEM74B, ZMIZ2, TSPAN14, FAM161B, SEMA3C, AMD1, TMEM256, STEAP1, APOLD1, PLAAT5, PRKAG2, ATP6V1E1, SLC40A1, CIDEC, CBX7, FLOT1, TACR2, ADAM19, ARK2N, CSNK1A1, TZMP1, MRPL52, PRC1, SHROOM3, GTF3C6, PARS2, PLAAT2, PTCH2, TRAF3, PSMB6, JAK3, DNAJB12, NFE2, EIF2AK1, EPOR, SPRED1, HOXB1, C20orf202, PLD2, DERL2, SLC34A1, SYCP2, DST, CCNG1, GCNT3, METTL5, COTL1, SHANK2, SMIM12, SART3, THADA, MEAK7, KCNN4, NANS, RAB5A, LRRK1, TBC1D30, GLYCTK, EDC4, DOK4, NHSL1, RELL1, GPATCH8, GRAMD1C, ZFPL1, SLX4IP, MANBAL, MCTP1, IL10RA, UNC45A, HOXB3, LATS2, ARPC4-TTLL3, ENTPD5, HMMR, ASIC1, CCDC102A, OTOF, GADD45A, RND2, FAXC, CNOT9, NBR1, PLOD2, ZNF653, HOXB7, GADD45B, SLC7A7, AQP6, HAUS1, POGZ, POLR2C, ME3, TMCO4, PGCKA1, KCNK5, NLGN2, TBC1D2, IL12RB1, PDGFRL, SPATS2L, CFAP69, NDUFB6, HNRNPA1, APOBEC3C, BRD4, NFAT5, LAPTM5, PER3, THAP11, MXD3, SNRNP70, TWF2, GNG12, WTAP, MYO10, LGALS12, SF3B2, ISCU, NCKAP5L, COX11, ZNRF2, SBF2, CDH3, ZDHHC8, PNISR, TRIO, SRC, HRC, GTF2A2, TRIT1, LARP1B, TNK1, B3GNT3, MEF2D, EEPD1, EHD4, DCAF10, TRIB3, PRSS23, QKI, GNG7, CDK19, SWSAP1, TOM1L1, CATSPERH, RIGI, ABHD6, ANAPC16, SMIM35, IFI35, MAPK14, FNDC9, C1orf52, TMEM106A, PLA2G4B, JMJD7-PLA2G4B, TBC1D15, PILRA, TNFRSF1B, SYDE2, EPB41L1, RNF186, BRCA1, LRRC59, C19orf73, DOCK6, TMEM205, HOXB6, CCDC200, FBXL22, PLAAT3, CCDC13, CBLC, SELPLG, SUCNR1, SH3BGRL2, BBOF1, TNFAIP3, ZCWPW1, CECR2, TRPM4, CBX5, APOBEC3G, MAP3K2, EXOSC3, BCDIN3D, MGAT3, CEACAM19, FADD, PRKCSH, NPTXR, JAGN1, HHATL, SMG9, LEPROTL1, KLHL36, PDLIM7, SLC29A3, LMAN2, GNA12, LGMN, ATG16L1, SPNS3, MPZL1, BASP1, COQ6, HOXB8, HOXB2, PILRB, USP10, ILKAP, ANGPTL5, ACAT2, MIS12, PP2D1, PUS1, ZFP36L2, SPRED2, ZDHHC6, SLC17A5, TTC22, COQ9, RCCD1, VAT1, ACYP2, EIF2B3, PLCD4, SEC63, PEA15, IL17RC, SLC25A51, RAPGEF4, SLC35D2, SARAF, EPHX3, SPTBN1, ARHGEF10L, GLB1L2, STEAP2, BCL2L13, ULK1, RSPH9, TNFRSF9, APOBEC3H, NLRP1, OXA1L, CYFIP2, PRR7, CAB39, CDH1, IWS1, TSPAN16, FEZF1, RREB1, NAALADL1, PPIP5K2, SH3BP5, FOS, RASSF3, NAMPT, TCP1, PSMF1, KCNK17, DCTN6, ARRB1, SAC3D1, SLC6A6, TTLL3, ZNF367, POC1B, ACAD8, MET, QTRT1, VEGFA, GALNT7, IRF2BP2, FGF1, CASQ1, PXYLP1, ITGA2B, TEX46, CGN, MINK1, DCAF8, DDX47, CCDC159, SMYD2, SUN2, PLAUR, PPM1M, MMP17, NUTF2, CTDSPL, AMZ1, DOK3, IRGC, SLC39A11, TESC, MROH7, DGCR6L, AIMP2, AFAP1, WDR75, SLC2A13, CHAD, CRISPLD2, CRELD1, DNM2, SUN1, CTTN, RGL3, RACGAP1, CLRN3, TMED10, RAB21, METTL6, JMJD7, USP3, WDR82, VPS51, MATN1, SYNGR1, BCAM, USP42, PCBD1, MED13L, ARRDC2, IQGAP3, DNASE1L3, RNF111, ABLIM1, HOXB5, MAPKBP1, SKAP1, DBN1, GPR84, ARHGEF26, CIAPIN1, SGPL1, SELENOI, ARHGAP22, GPRC5A, HNRNPD, ANKS1A, PACS1, PROC, TBC1D20, UTS2, PRXL2A, ODAD3, COX19, TSPAN15, DYNLL2, GATAD2A, CYB5B, ADRM1, ARID5B, PPFIA3, MBOAT4, NKTR, NRSN2, NWD2, PAM, LAMA2, NOTCH3, COLGALT2, HNRNPDL, SNX29, APOBEC3F, GET4, SPTBN5, LIN7B, CIMAP2, WNT7B, TNIP1, TNFRSF8, TNFSF10, WNK2, CDCP1, ANKRD61, TRRAP, SNX15, HECTD3, VPS33B, MAP3K20, ZNF142, GLB1L3, MRPS18A, HOXB4, FEZ2, TLR9, PLAAT4, DUSP6, ME1, ATL3, RGS14, TSNAXIP1, SOD2, TTC4, SAP18, PRICKLE1, GRK6, BCL3, LAMA5

Column: 13045_2021_1131_MOESM5_ESM.xlsx-GenesLoopedToCapan1Enhancers-ID
Caption: key chromatin contacts involved in pancreatic cancer metastasis, we analyzed our Hi-C data at **5**  Additional file 5. Loops identified by in situ Hi-C. (A) Loops in three cell lines. (B) Genes looped to Capan-1 specific enhancers, compared with PANC-1. (C) GO enrichment analysis of genes looped to Capan-1 specific enhancers. (D) Genes looped to PANC-1 specific enhancers, compared with HPNE
Genes (1432): WDCP, KLF9, AAK1, EFR3A, PLEKHG1, IL36R, ARSA, HOXB5, PRSS53, TMEM229B, FDX1, NFKB2, TBC1D2, CITED2, ABCC4, FGD3, WDR87, PSENEN, FAM120AOS, ZC3H14, GET3, ST6GALNAC4, ZNF296, SPRED1, PPP1R3D, STIM2, RPLP2, ROR2, MAN2B1, SLC7A6, SUSD4, RAD9A, TMEM221, STX16, PHLDA2, NAB1, PRELID1, BAMBI, NOL3, KLF3, KLHL3, DMC1, TMEM127, GADD45G, HRH1, AP4S1, CHDH, ANKRD1, STXBP6, RAB5A, NMUR2, DENR, MPHOSPH6, PLAAT2, DUSP5, SLC6A6, GALNT2, SERP2, EDAR, HOXB7, FOXA1, PPFIBP2, FOXO3, VKORC1, MXI1, GATD3, ULBP2, STX1A, USP44, HOXB4, ARHGEF19, PTPRF, STOML2, ANAPC2, GADD45A, UBE2R2, ALDH1A2, TBC1D22A, STAG1, TC2N, ZFAND5, RAB8A, KANSL1, NECTIN3, MTSS2, HOXA5, CXCL16, LMTK2, COMTD1, FMN1, CCDC28B, FOXO6, ATG9B, DDX5, CCNF, EGLN3, CCAR1, GPAM, IFT54, HS2ST1, TXNDC17, KLHDC1, PSKH1, EPDR1, PGLS, BRAT1, H1-0, CDYL, DDX39B, CDC42EP2, MARCHF5, ZNRF3, CMTM3, SAMD8, MID1, CDKN2C, CFAP276, HOXC9, SUCO, HARBI1, FUCA1, PARP14, DSG2, GCKR, IL10RB, HNRNPM, KIFC3, TK2, HEXB, DLX3, ADRB2, CDK5RAP1, HSDL1, EPB41L1, PLEC, CBLN3, FAM220A, AKAP12, VEGFA, LEPR, CFLAR, HDAC4, FN3KRP, ROCK2, YAP1, TRIM65, KIF18A, ZFPM1, OSBPL7, PLEKHA7, DGKA, FAM120A, GDF11, DAAM1, HMGB1, ATL2, LCLAT1, BMAL1, CXCL3, TMEM25, FDXACB1, IGHMBP2, RCAN1, HOXA11, LPCAT4, HDDC2, B3GAT2, IFT57, GLUL, PCSK5, CFAP410, STK24, DHX58, INSIG2, DCDC2B, VPS13C, RADX, R3HDM4, RPL28, TMEM102, FBXL14, BRD7, BSND, CAB39, TCF12, LSM1, HOXC4, WDR18, POLE2, YWHAZ, TGFBR3, TLE3, UXS1, NFE2L3, HOXC6, C17orf58, PRKCSH, MACC1, JTB, MTMR2, FARP1, FGF11, CDKN1A, SLC20A2, TPRG1L, SULF2, TRAPPC5, TOP2B, PUF60, UBE2V1, PRAC1, SMIM19, ANKRD9, SLC6A9, SMCO4, CAMK2G, CBX6, FNDC4, INAVA, PCDHB13, CXCL1, NFYA, SGK1, TLK1, HES1, DSC2, VPS37D, LRRC34, CORO6, LMCD1, CTDSPL, RNF20, FAM184A, ZEB1, STK17B, BRF2, INO80D, BET1, PSMC5, RIPK4, OAS3, DLG1, GAS6, RAB13, CAPN10, MRPL23, BARHL1, SSH3, STAT6, WSB1, TGFBR3L, PBX1, CORIN, KCND2, NFKBIL1, PPA1, KIAA1217, MXRA5, LSM8, ARHGDIA, PELI1, NWD1, SEC62, SLC1A3, CPEB3, KHNYN, POGZ, KLLN, ZNHIT2, MTMR10, MAP2K7, CRELD1, TRIB1, MCFD2, PDLIM7, BCR, ZXDC, IL12RB1, CPEB4, CD63, PARL, SYT7, PCDH7, TTF1, MDFIC, C8G, YIPF2, PPP1CA, LIN37, IFT46, TRIM10, CREB3L4, DUSP10, ITPK1, NRGN, TRIB2, KANK2, GPR108, TNPO2, TRIM2, RRAGD, SLC25A28, PRDX2, GLG1, EXOC7, FNDC8, MZT2A, NIT2, NXPH3, C1GALT1, TSEN2, FANCA, ZPBP2, RAC3, FKBP1B, TESK2, PXDC1, USF2, LRRN1, RFFL, CNFN, DIPK1A, UNC93B1, WNT7B, ARTN, CELF1, DLG3, MALT1, GNB1L, MPZL3, LIMD1, ANAPC16, MELTF, DAPK1, AGAP1, PPP1R9A, ENY2, PPP1R37, COA8, ATXN2L, PTPRG, ABCC8, FAU, FAM117A, MUC20, FAF1, CNN3, B3GALT5, PABIR1, IL4R, SPTBN4, CENPL, XYLT1, AK3, ARID1B, IGFLR1, MAST3, FNDC5, GUK1, SMU1, PFKFB3, ATMIN, CNOT2, MSANTD2, ATP7A, IQGAP2, PSMB10, SUDS3, CCDC159, METTL15, S100A2, CDK9, FAM20C, STK39, E2F8, OPN5, RNF144A, SPTY2D1, FOXP2, DYNC1H1, NUBP1, MAF1, LYRM1, PCSK6, UBE4B, CEBPG, MARK4, REL, CEACAM6, USP38, MAP3K9, CPOX, USB1, PERP, CEACAM1, FAM120B, GJD3, CACYBP, PTGS2, PPIB, BAG5, SLC48A1, NFIB, KISS1R, VSTM2L, GET4, LDAF1, AGR2, TNIK, DPYSL5, CSRP1, CA11, PHC3, CTSH, SLC26A2, CDX2, TMEM51, PLAAT3, RORA, RNASEH2B, SPAG1, B4GALT1, LYPD6, NRIP1, SLC16A1, FRMD3, CTDSP1, BZW1, TRIM14, OST4, ASB6, ALOX15, RAB25, GIPR, ADAP1, PABPC1, NR2F2, ODC1, FBXO43, ZFP36L2, CCNE2, FOXC2, CALM2, SLC35B1, PRICKLE2, SIAH1, FOSL2, AHNAK2, RAB3D, AHCYL2, H2AC25, NFKB1, CHRNB1, AKAP8L, ZNF438, FAS, AHR, NDOR1, TMEM147, LRP1, PPP4R1, GDA, KLF13, MRPS33, TMEM205, MUC13, SLC16A7, CCDC85C, THEM6, SPATS2, CNTNAP1, KHK, KDM6B, MRPL21, SLC26A8, KDM5B, TTC7A, THRB, RALBP1, ERF, RAB3A, MATCAP1, PNRC2, PLK2, BMI1, BICD1, SPRED2, PDK2, TNPO1, ARHGAP42, ERP29, PSTPIP2, PCDH1, COMMD3, JADE1, MGRN1, GATA2, LYRM2, RASSF3, RASIP1, SGPP2, TPM1, MYO5B, PLEKHA5, MXD3, TTC6, ATAD2B, INTS15, SLC39A1, CENPX, UBE2T, NDUFAF6, AKR1C4, SAMD4A, FAHD2A, TINAGL1, FGD6, PANK3, LYNX1, C16orf95, BCDIN3D, GGCT, MICU1, ARMC12, SPMIP4, AFAP1L2, SPAG5, COBL, FOXC1, NR4A1, CAMK2N1, TSPAN4, FAM91A1, PPT1, POLG2, HLA-A, HINT3, NFKBIZ, CENPM, SLC19A2, SLC22A15, SIRAL2, NCKAP5, RAB24, MYO10, COL26A1, PHAF1, CFAP20DC, SH3RF1, REPS1, RNASE1, DNAAF2, GSKIP, SH3BGRL2, ZFHX3, COG2, MB, EFNB2, SIM2, ERN1, LANCL3, MMP14, IGFBP4, ZNF843, SPATA13, CHST2, PRDM2, CRELD2, BCL6B, AMIGO2, SSBP1, LPIN3, DPY19L2, CDKN1C, QKI, GALNT10, RAD51D, IQCE, C11orf58, CLOCK, BTG1, DHPS, LRFN4, FMNL2, ZMYM6, EDA, IRF2, TOR2A, JRKL, FAM185A, GEMIN7, DPAGT1, HOXC8, CTXN1, TEX9, CACNG4, HMBS, CDPF1, RASA1, ACTRT3, DENND4B, AKAP8, TIMM10, HOXA13, ITGA7, ARHGAP21, SNRPA1, ARL1, MED11, ASAP1, FBXL5, ZFAND4, TAF8, MRPL38, ATP6V1F, ISLR2, H2BC26, IBA57, KDM2A, FBXO31, RANGRF, EEIG2, RFT1, GSK3A, CRIM1, PSMD3, HES7, SLC2A9, LYRM9, EN1, TRPM4, SH3RF2, PRAM1, RFC5, SGMS2, FBXO9, MAPK14, CREG2, CCNO, XRCC3, SQSTM1, GSE1, STYK1, FANCE, CCR10, TUBG2, DAB2IP, KLF4, PPP2R5B, MBIP, HSPB6, ACSL5, U2AF1L4, RPL3, RGS3, POU2F1, PIEZO1, SCN4B, CCDC71L, GATA6, HOXA9, UTRN, SLC38A1, HOXA10, ASIC1, TCAP, IRS1, H2AX, SP6, RCC1, RPL10A, NUDT4B, GATA3, ODAD3, SMG7, SOX13, GTF2H4, RAB20, WDR83OS, KLHL11, MFHAS1, ABCA12, HKDC1, TCIM, DENND6A, PDXDC1, OARD1, RAPGEF5, SPOCK1, ABCA3, PHLDA1, TMEM198, KIF26A, SYNJ1, APH1B, MN1, MYH10, EPB41L4B, KIAA0753, CCDC42, LCN12, TTBK2, ACSL3, MECOM, BDNF, TBL1XR1, MRPL10, IL1RN, RELB, PTOV1, MIER3, CDK5R1, LIPG, IGFBP3, CACNB1, PGBD4, SIMC1, NFATC1, SERTAD2, ATP2C1, ZNF280D, RNASEK, MRPL49, ST3GAL4, TFF3, ANKRD63, WLS, ANKMY1, CIRBP, CHD1, HOXB8, SHQ1, PPP2R5C, REEP4, RANBP10, SLC5A2, GPAA1, AKR1C3, MAP3K5, WNT9A, ZNRF2, CCNL1, LZIC, SNX10, EFNA2, CCDC136, SIK2, RBMXL1, LRP11, VEZT, NKD2, MCIDAS, STARD3, ARCN1, CDC42EP4, TGFB1I1, ARHGAP5, MRPS10, GCLC, JUNB, SCAND1, FABP5, SYCP2, MGLL, ESAM, AP2A2, PMAIP1, FUT8, CCDC51, CRTC2, FAM241A, MGAT4B, E2F4, IHH, CEACAM5, CDH1, ALG9, LRRC31, ABCA2, MGAT4A, HRC, ACAP2, HOXB3, ST3GAL3, CCDC80, SETDB2, PAG1, PRKAB2, SLC25A35, ALG12, POLR2L, UVSSA, SPA17, CORO2A, POLR2K, CCR7, CCDC121, UGT1A6, PLAC8, FOXD1, BMP4, PTP4A1, WDFY2, DCUN1D3, KAZN, ZBTB21, ETV6, DNMT3B, SDR42E1, HEY1, SACK1D, NDRG1, FAN1, ELOVL1, MEIS2, INHBE, CNP, CLDND1, SH3TC2, TESC, DCXR, HOXA6, COBLL1, SLFN12, SKAP2, IRS2, OTUD1, FA2H, ZCCHC14, KLF5, MKNK2, LDLR, TRABD, ATP5F1D, PTPRR, PTPN21, LRRC45, FZD5, TSPAN9, STRBP, IRX5, ATOSA, BCL9L, MAGOHB, TMC5, ALOXE3, ZNF189, TTC36, B4GALT5, CAMTA2, CDK1, MBD1, TLE2, C1QTNF6, ATOSB, ARL4A, MYC, MIDN, ATP11B, MAL2, GPC1, STRN3, MEF2A, FKBP5, IKZF3, TSHZ2, FAM53B, CPD, TRIM31, ENOX1, PPP1R3C, ALDH1A1, CRYBA2, PEX39, NAGK, ANO1, ATRIP, SIPA1L3, ZNF319, RSPRY1, C2CD4A, SNX22, FAM221B, RGS16, LTC4S, PHB1, ROBO3, CYC1, POU2F2, GMNC, RNF224, PTGES2, ZNF782, NHERF2, FUZ, PROSER2, APP, KIF7, HOXC5, CTIF, DNAAF1, MCF2L, HINFP, LRRC10B, KLF2, PHLDB2, HECTD3, GSG1, DPY19L4, PPP1R11, MMACHC, CEP72, CAMK2D, NAT1, ST3GAL1, OTUD6B, ARL2BP, ATG9A, PPM1B, NBN, EMILIN1, SCRN2, KLHL25, SHARPIN, GFOD1, MAML2, TMEM167B, MICB, P4HB, VARS2, FAM13B, CD151, BLVRB, TSC22D1, ZNRF1, GCAT, TRIP10, PRKACB, EMC7, LASP1, ANKRD50, LAMB1, MAP3K1, B9D1, BRPF3, RNF39, TFF1, PLCG1, ERBIN, PTEN, PRKCZ, PYGL, DIP2C, ST6GAL1, CFAP68, HOOK2, CXXC1, SYNGR2, EPHA4, IQCC, PSME3IP1, GJB2, LGALS8, FNIP2, GOLT1A, SLC16A14, SERINC5, IER5L, UBQLN4, RTL10, MAFB, SNAI2, NAMPT, IKBKB, TSNAXIP1, SH3BGRL3, MDFI, MCU, ARSG, MOB4, SLC25A22, AFG3L2, TIPARP, KIF13B, PLEKHH3, MED31, ARMC7, STK10, SLC22A23, ASCC1, SIK1, CBX3, TRIM15, CEP95, CEBPD, MST1, AK4, RBPJ, RARA, NUDT4, PCED1B, THBS1, PDZK1IP1, SSBP3, GPRC5B, GRPEL1, EPOR, FJX1, LAMTOR5, TMEM238, PPARD, TMEM97, PHACTR2, VSIG10L, GALNT4, TENT5A, CDC42BPA, RUNX1, PELI2, PDE7A, HOXC10, CEND1, CYB5D1, MAPK9, BHLHE41, PPP1R1B, RUNX2, MYCBP2, BLOC1S1, NRP2, PMEPA1, CILK1, LIPC, PPP1R2, RNF208, EXOSC4, NR3C2, ISY1, SIAE, PPP1CB, CUL3, ADSS2, IL15RA, WDR83, C4orf36, TNFAIP3, GPN1, EMP2, ETS2, SOX2, RPL36AL, LCOR, GGT1, DUSP28, PTPRE, TNFRSF11B, RAP1GAP, SELENOF, DAGLA, IDH1, MSI2, ATG13, GNA15, TTLL11, PTPN4, TLCD4, ONECUT2, COA7, SLC2A4RG, KRABD2, PRKCE, B3GNT2, SEC24B, KCTD15, LIME1, GLI1, CKLF, MED25, TMTC2, EIF5, POLQ, DARS2, HOXB6, FNDC3B, UGDH, CRIP1, CASP8, ATP11A, TNFSF15, CAD, HK2, MAP1LC3B, RAP2B, CASD1, GRHL2, ATP1B1, TMEM8B, YPEL4, ZNF503, RNASEH2A, TMEM203, HOXA7, GATA4, SMYD5, FKBP9, SIAH2, BAG4, DTX4, SZRD1, TAX1BP1, COPG1, POC1B, RBM17, ABCB8, EVX1, EXOC3L1, MRPL52, MISFA, GLB1L2, RDH5, RHOB, NDUFB3, PIGO, MYL12B, CCDC9B, FOXQ1, MET, VGLL4, SLC4A4, CHPF, LEPROT, RALGDS, SEMA3C, TMEM116, OLFM2, FNTB, FHDC1, RPL19, MRPL50, ZMIZ1, ETV5, B3GNT3, PCDHB12, VSIG2, LYN, XPA, APEH, KNOP1, ELMO3, ZDHHC13, GOT1, IL1RAP, ANKZF1, AP3D1, RXRA, DUSP6, NQO2, C2CD2L, RNF123, SDE2, FRS2, PRLR, GSTA4, F3, BICDL1, SWSAP1, DYRK3, CAPN8, NECTIN1, SYT8, ANKRD35, ZNF468, PGAP1, FTH1, PDGFA, ESYT2, TMEM88, EPAS1, ACO1, ACP6, HS3ST1, NCK1, TGFA, KYAT3, MEIS1, PPARG, LRRC46, RNF19A, TTC3, TPRN, TIMM29, ZNF516, ABHD17C, CASK, TNK2, LRFN1, PRAC2, ZMYND15, RPS6, NDUFV1, DUSP4, H2AZ1, ARHGEF3, SHOC1, SLCO3A1, FAM174C, GORAB, CUX1, MYL12A, PITHD1, TEDC1, SYVN1, DLL1, CCND3, PLA2G12A, FOXP1, VAV2, SLC29A3, CDCA7L, ABLIM3, NABP1, BICRA, PIM1, DNAH3, PROM1, TEC, NMNAT1, B4GALNT3, HLA-B, MAFA, HNRNPA2B1, CEBPB, ZIC2, GABRB2, RAB11FIP4, RASGEF1B, RARS1, BCL6, MSL2, DNAJB14, LEKR1, TEAD1, INHBB, CRACDL, FBXW5, EPS8, SFRP4, NDUFAF4, XK, SP100, PITPNM3, RPL26, C6orf89, FBXO33, TNRC18, MYO1D, TMA7, HOXB13, PIGP, TCF7L1, DAPK2, RABGAP1L, BMF, MLLT1, GAD1, ATRAID, ATG2B, PNMT, FOXJ3, RAMP1, TAC4, NEDD9, POLR1H, UST, DPM2, FAM217B, PLA2G15, PPP1R3B, SMIM12, LCA5, ARHGAP22, PLXNB1, POU2F3, RNF128, TBC1D10C, DIRAS2, CCDC82, SEPTIN11, IFT172, RNF149, TM7SF2, LAMTOR2, HOXB9, CANT1, SSNA1, PSD3, SNAPC2, ZNF362, PDLIM5, MAFF, SLC4A8, KLK10, PGCKA1, MTUS1, SCRIB, ZNF839, CASZ1, GPR160, ACVR1, HOXC11, SRSF7, CPED1, MGAT2, PIK3AP1, ESRP2, SLC34A3, KLF11, MYCL, CAB39L, INPP5A, PWWP3A, CYSTM1, MOB3B, IQCK, PPIF, USP6NL, JARID2, TJP1, GALNT7, PLEKHF2, PIKFYVE, VPS4B, KLF15, MSL1, BCL2L11, OSGIN2, KCNH2, METTL21A, UROD, NOL6, MEGF8, ETS1, NUDCD1, MPZL2, FBXL22, RNPEPL1, TBKBP1, LRP6, CIAO1, ZFP62, HHEX, ALDH3B1, LTBP3, E2F2, SOCS1, RUFY1, EEF2, SLC5A6, TPD52, HIVEP2, ACTA2, SLMAP, SLC9A4, VTCN1, MKRN1, SFR1, FTSJ3, HSD11B2, TRIR, NDUFS7, PRMT2IP, EGLN1, UBQLN1, PRKAR1B, ZMPSTE24, HPS6, RPL6, MTIF2, CCDC83, HYCC2, TFIP11, CLPX, NEDD4L, TCF7L2, SMARCD2, CDC20, ZFP36L1, SELENOO, PIP5KL1, ST3GAL5, RNF186, PHLPP1, AFTPH, TSC22D3, BACC1, SIT1, FAM32A, ATP6V1G2, POU2AF3, DOCK5, EHD2, RPS27, ID2, TOP2A, AXIN2, ELAPOR1, ENC1, RRM2, ZNF703, TSPAN8, PRICKLE1, KCNMB4, IL17RB, ACE, RERG, TAOK3, OSBPL3, TMCO1, UBE3C, SKIL, COL1A1, RAD51, PNPLA2, CHST11, UBL3, TP53INP2, AHCY, CLDN16, EPB41L4A, ZFYVE21, INPP4B, TSC22D2
